Source: Rummagene, which extracts columns of genes from supplementary tables. Genes are given as human symbols even where the study used another organism, and not in the table's order.

Genes (9): RP1L1, NR2E3, RPGR, CNGA1, USH2A, EYS, RHO, PRPH2, PDE6B
Column: tvst-13-8-29_s001.pdf-1-Presumed_causative_gene_n_patients

Paper: PMC11343008
